Paper: PMC12414089
Source: Rummagene, which extracts columns of genes from supplementary tables. Genes are given as human symbols even where the study used another organism, and not in the table's order.

Column: 438_2025_Article_2290.nxml-Table_1-Case_ID
Genes (7): FASN, GRIN2A, MAGI1, NSMF, OTOGL, PTBP2, ZNF226

Column: 438_2025_2290_MOESM2_ESM.xlsx-Sheet1-Unnamed_12
Genes (10): FASN, GRID1, GRIN2A, MAGI1, NSMF, OTOGL, PTBP2, RAD54B, TYR, ZNF226
